Paper: PMC6372626 (part 2 of 2)
Source: Rummagene, which extracts columns of genes from supplementary tables. Genes are given as human symbols even where the study used another organism, and not in the table's order.

Column: 41467_2019_8576_MOESM4_ESM.xlsx-Sheet1-Unnamed_12
Caption: normal gene functional alterations in tumorigenesis, and somatic SVs have been characterized in several cancers8,**2**  Supplementary Data 2
Genes (1487): AATF, ABCB10, ABCB5, ABCC11, ABCC4, ABHD14A-ACY1, ABHD17C, ABI2, ABLIM1, ABTB2, ABTB3, ACACA, ACAT2, ACBD6, ACER2, ACIN1, ACLY, ACOX3, ACOXL, ACSBG2, ACSL4, ACTG2, ACTN1, ACVR2A, ACVRL1, ADAM10, ADAM18, ADAM32, ADAM9, ADAMTS12, ADAMTS16, ADAMTS20, ADAMTS3, ADARB1, ADARB2, ADCY2, ADD2, ADGRB3, ADGRD1, ADGRL3, ADK, AFF3, AFTPH, AGAP1, AGBL1, AGMO, AGPAT3, AGPS, AGRN, AHCYL1, AHRR, AIMP2, AKAP10, AKAP13, AKAP8L, AKR1C3, ALB, ALDOB, AMBP, AMOTL1, ANGPT1, ANGPT2, ANK1, ANK2, ANK3, ANKHD1-EIF4EBP3, ANKRD11, ANKRD12, ANKRD18B, ANKRD30BL, ANKRD33B, ANKRD36, ANKRD46, ANKRD55, ANKRD6, ANKS1B, ANO1, ANO2, ANO4, ANO6, ANP32E, ANTXR1, ANXA7, AOAH, AP1G1, AP2A2, AP3B1, AP3S1, APBA1, APBB1IP, APBB2, APLF, APOC1, APOE, AQP11, ARAF, ARB2A, ARHGAP10, ARHGAP11A, ARHGAP15, ARHGAP18, ARHGAP22, ARHGAP23, ARHGAP24, ARHGAP8, ARHGEF1, ARHGEF17, ARHGEF18, ARHGEF3, ARHGEF37, ARID1A, ARID1B, ARID5B, ARIH2, ARMC9, ART3, AS3MT, ASCC2, ASCC3, ASF1B, ASH2L, ASTN2, ASXL2, ASXL3, ATAD2, ATAD5, ATF6, ATF7, ATG4D, ATOSA, ATP11A, ATP6V0A2, ATP6V0D2, ATP8A2, ATP8B1, ATP9A, ATP9B, ATRX, ATXN1, ATXN10, ATXN7L1, AUTS2, AXDND1, B3GALT5, BABAM2, BAD, BAG4, BANK1, BATF, BAZ1A, BCAS1, BCAS3, BCAT1, BCL11B, BCLAF1, BEST3, BFAR, BICDL1, BICRA, BIRC6, BMP8A, BMPR1B, BMPR2, BORA, BPHL, BPIFC, BRINP3, BRSK2, BTBD2, BTNL9, BUD31, C10orf67, C12orf56, C14orf119, C17orf78, C1orf105, C1orf21, C21orf58, C3, C3orf70, C8B, C8G, C8orf88, CA6, CABIN1, CABLES1, CACNA1C, CACNA1E, CACNA1S, CACNA2D3, CACNB1, CACNB2, CADM2, CADPS, CALCR, CALML4, CALN1, CAMK2A, CAMK2D, CAMKMT, CAMSAP1, CAMSAP2, CAMTA1, CAND1, CAPS2, CARNMT1, CARS2, CASK, CASP8, CAVIN2, CAVIN4, CCDC102B, CCDC138, CCDC14, CCDC178, CCDC190, CCDC3, CCDC30, CCDC60, CCDC62, CCDC7, CCDC73, CCDC90B, CCDC93, CCL28, CCNB2, CCND1, CCNL2, CCNQ, CCSER1, CD151, CD276, CD28, CD2AP, CD44, CDC16, CDC27, CDH12, CDH13, CDH18, CDH23, CDH4, CDH5, CDIN1, CDK5RAP2, CDK7, CDK8, CDKAL1, CDYL, CELF2, CENPP, CENPW, CEP120, CEP350, CEP83, CERS6, CFAP251, CFAP47, CFAP95, CFDP1, CHD7, CHEK2, CHN2, CHSY3, CILK1, CIMIP4, CLCN5, CLDN10, CLDN14, CLIC4, CLNK, CLSTN2, CMTR1, CMYA5, CNBD1, CNBD2, CNGB3, CNOT2, CNTN4, CNTNAP2, CNTNAP5, COBL, COL21A1, COL23A1, COL25A1, COL4A1, COL4A2, COL4A6, COLEC11, COMMD10, COMMD7, COP1, COPB2, COX5A, CPM, CPNE4, CPNE5, CPPED1, CPQ, CPT1A, CRACDL, CRCP, CREB3L2, CRISPLD2, CRPPA, CSMD1, CSMD2, CSMD3, CSNK1D, CSRNP3, CTNNA2, CTNNBL1, CTNND2, CTTN, CTXN2, CUL4A, CUX1, CUX2, CWC27, CYP26B1, CYP46A1, CYTH1, CZIB, DAB1, DAW1, DAZL, DCAF8, DCC, DCDC2, DCDC2C, DCHS2, DCTN5, DDI2, DDX10, DEDD, DENND4B, DENND4C, DEPDC1B, DEPDC5, DHCR24, DHRSX, DHX15, DHX37, DIAPH2, DIAPH3, DICER1, DIP2A, DIRAS2, DIS3L2, DLC1, DLG2, DLGAP1, DMAP1, DMD, DNAH11, DNAH5, DNAI7, DNAJB13, DNAJB6, DNM2, DNMT1, DNMT3B, DOCK1, DOCK3, DOCK4, DOCK9, DPH6, DPP10, DPP6, DPY19L4, DPYS, DRAM1, DRD2, DRICH1, DSCAM, DSE, DST, DTNA, DTNB, DTWD2, DTX1, DUSP16, DUSP22, DUSP9, DYM, DYNLRB1, E2F3, E2F6, EBF1, ECH1, ECT2, EEF2, EEF2K, EFNA5, EHMT1, EIF4A2, EIF4EBP1, EIF4G3, ELF3, ELFN1, ELFN2, ELMO1, ELMOD2, ELOVL2, ELP4, EMB, EMC2, EMID1, EML2, EML6, EMX1, EOGT, EP300, EP400, EPB41L3, ERBB2, ERBIN, ERC2, ERCC6L2, ERG28, ERGIC3, ERICH5, EVC, EXD3, EXOC3L2, EXOC6B, EYA1, EYA2, EYS, F10, F13A1, F7, F8, FAAH2, FAF2, FAIM2, FAM120A, FAM120B, FAM135B, FAM171A1, FAM171B, FAM174A, FAM234A, FAM234B, FAM47E-STBD1, FAM53B, FANCD2, FAP, FBXL18, FBXL2, FBXL7, FBXO10, FBXW7, FCGR2A, FCRLA, FEM1A, FEM1C, FER1L6, FGB, FGD3, FGD6, FGF12, FGF14, FGFR1OP2, FGG, FHIT, FHOD3, FIGN, FLG2, FLI1, FLOT2, FMN1, FNIP1, FNTA, FOXK1, FOXO3, FREM3, FRMPD3, FRMPD4, FRS2, FRYL, FSCN2, FSTL4, FUT9, FXN, FXYD5, FYB2, GABRB1, GABRG3, GALNT13, GALNT16, GALNT17, GALNT18, GALNT2, GALNTL6, GAP43, GATAD2B, GATD3, GBA2, GBP4, GCOM1, GDI2, GDPD3, GFRA1, GGTA1, GIT2, GLI2, GLIPR1L1, GLRA3, GLS, GLTP, GLYR1, GMDS, GNA12, GNAI1, GOLGA6L22, GOLGA7, GOLGB1, GOSR1, GPATCH8, GPC3, GPC5, GPC6, GPHN, GPR132, GPR158, GPR161, GPR4, GPRIN2, GRAMD4, GRAP2, GRHL2, GRIA1, GRIA3, GRIA4, GRID1, GRID2, GRIK1, GRIK2, GRIK3, GRIK4, GRIN2D, GRM5, GRM7, GRSF1, GRTP1, GSAP, GSDMA, GSTA1, GTF2H3, GTF3C1, GTPBP10, GXYLT2, H2AC12, H2BC9, HACE1, HACL1, HAUS1, HBB, HCN2, HCRTR2, HDAC9, HECTD1, HERC1, HEXIM1, HFM1, HHAT, HIF3A, HMCN1, HMCN2, HMGCS1, HNF1B, HNRNPD, HOMER1, HOOK1, HPCAL1, HPRT1, HPSE2, HPX, HS1BP3, HS3ST4, HS6ST3, HSD17B6, HSDL1, HTR4, HUWE1, HYCC1, HYDIN, IARS1, IARS2, ICA1, IDH3G, IDO1, IDO2, IFT52, IFTAP, IGDCC3, IGF1, IGFBP7, IGFL3, IGLON5, IGSF11, IKZF2, IKZF3, IKZF4, IL1RAPL1, IL22, IL37, IL4R, IL7, ILRUN, IMMP2L, INPP4B, INPP5D, INPPL1, INSIG2, INSR, INTS4, IP6K1, IPO8, IRAG2, ISY1-RAB43, ITCH, ITGA11, ITGA7, ITGAM, ITM2B, ITPR1, ITSN1, JARID2, JMJD1C, JUP, KANK1, KAT6A, KATNIP, KAZN, KCNAB1, KCNB2, KCNC1, KCNC2, KCNG2, KCNIP4, KCNJ1, KCNJ10, KCNJ6, KCNK10, KCNK12, KCNMB4, KCNN3, KCNT2, KCTD1, KCTD16, KCTD2, KDM2A, KDM2B, KDM4D, KDM7A, KHDC1L, KHDRBS2, KHDRBS3, KIAA0319, KIAA1328, KIF14, KIF21A, KIF26B, KIF27, KIF3B, KIF3C, KIF6, KLC1, KLF12, KLF5, KLHL1, KLHL26, KLHL4, KLKB1, KLRK1, KMT2E, KPNA6, KREMEN1, KRT23, KRTAP4-11, KRTAP4-6, KSR2, L3MBTL4, LAMA1, LAMA2, LAMC1, LAMP1, LAPTM4B, LARP4B, LASP1, LATS2, LBX2, LCE1E, LCOR, LDLRAD3, LEPR, LFNG, LGMN, LGR5, LHFPL2, LHFPL4, LIMCH1, LIMK2, LINGO2, LIPC, LIPE, LIPH, LPP, LRBA, LRP1B, LRP5, LRP6, LRRC23, LRRC27, LRRC37B, LRRC38, LRRC4C, LRRC72, LRRTM4, LSAMP, LSM1, LTN1, LUC7L2, LVRN, LYST, LZTFL1, MACROD2, MAD1L1, MAF1, MAGI1, MAGI2, MAMDC2, MAML3, MANSC1, MAP1B, MAP1LC3A, MAP1LC3B2, MAP3K13, MAP3K7CL, MAP3K9, MAPK1, MAPKAPK3, MARK3, MAST4, MATN2, MB21D2, MBD5, MCCC1, MCF2L, MCF2L2, MCTP1, MCTP2, MDFIC, MECOM, MED1, MED13L, MED15, MED24, MELK, METTL15, MGAT4A, MGAT4C, MGMT, MICAL2, MICU1, MKLN1, MKRN2OS, MLC1, MLIP, MMP16, MMP24, MMRN2, MNDA, MOB3B, MOBP, MOCOS, MOGAT1, MR1, MRM3, MRPL12, MRPL45, MRPS35, MRPS9, MRS2, MRTFA, MRTFB, MSI2, MSL1, MSRA, MST1R, MTCL2, MTIF3, MTM1, MTMR10, MTSS1, MUC16, MUC19, MUSK, MYBBP1A, MYH1, MYH8, MYO10, MYO18A, MYO18B, MYO3A, MYO5A, MYO9A, MYRIP, MYT1, N4BP2, NAA40, NAALADL2, NABP1, NABP2, NALF1, NBEA, NBEAL2, NBPF10, NBPF8, NBPF9, NCALD, NCAM2, NCAPG2, NCBP3, NCK2, NCOA2, NCOA3, NCOR1, NCOR2, NDC1, NDE1, NDST3, NDUFA12, NEBL, NEDD4L, NEGR1, NEK4, NELL1, NFASC, NFIC, NFS1, NFXL1, NIBAN1, NIPAL2, NIPAL3, NIT1, NKAIN2, NKD2, NKPD1, NLGN1, NLGN4X, NOL4, NOL4L, NOL8, NOP2, NOS1AP, NOX5, NPLOC4, NR2C2, NR3C2, NR6A1, NRG1, NRG2, NRG3, NRG4, NRIP1, NRP1, NRXN1, NRXN3, NSMCE2, NSMF, NSUN6, NTHL1, NTN1, NTN4, NUDCD1, NUMB, NXN, OAS2, ODAD4, OGN, OMD, OR4N4, OSBPL8, OTUD7B, OVCH1, OXR1, P4HTM, PACRG, PACS2, PACSIN1, PADI4, PAIP1, PALS1, PAMR1, PARD3, PARD3B, PARD6G, PARP12, PARP4, PATJ, PBRM1, PBX4, PC, PCDH15, PCGF3, PCGF6, PCMT1, PCMTD1, PCNT, PDCL3, PDE10A, PDE1C, PDE3A, PDE4B, PDE4D, PDE4DIP, PDE6A, PDSS2, PDZD2, PDZRN3, PEX13, PEX19, PFKFB3, PGC, PGF, PHACTR1, PHACTR2, PHF12, PHF14, PHF21B, PHKA1, PHYHD1, PI15, PI4KB, PIBF1, PICALM, PID1, PIGN, PIGU, PIP4K2B, PITPNA, PLA2G2C, PLAAT3, PLAUR, PLB1, PLCG1, PLCXD3, PLD5, PLEKHA7, PLEKHF1, PLEKHG7, PLPPR1, PLXDC2, PLXNA4, PNPLA7, POLA1, POLG, POLH, POLI, POLR1D, POLR2F, POLR2K, POU2F1, PPARG, PPARGC1B, PPDPFL, PPFIA1, PPM1H, PPM1L, PPP1R13B, PPP1R16B, PPP1R1B, PPP1R1C, PPP1R26, PPP1R7, PPP2R2B, PPP5C, PPP6R2, PRCP, PRDM11, PRDM15, PRDM16, PREB, PREP, PREX2, PRH1, PRIM2, PRIMA1, PRKAG1, PRKAG2, PRKAR1B, PRKCA, PRKCB, PRKCZ, PRKD1, PRKG1, PRLR, PROKR2, PROZ, PRR16, PRR5, PRSS38, PRSS55, PRTFDC1, PSD3, PSG9, PSME3IP1, PTDSS1, PTEN, PTK2, PTPDC1, PTPN12, PTPN13, PTPN4, PTPRB, PTPRC, PTPRD, PTPRG, PTPRM, PTPRN2, PTPRR, PTPRT, PUM2, PWP1, RAB12, RAB1A, RAB21, RAB2A, RAB31, RAB3C, RAB3GAP1, RAB3IP, RABGAP1, RABGAP1L, RAD18, RAD50, RAD51B, RADIL, RAF1, RALGAPB, RALGPS1, RALGPS2, RALYL, RANBP17, RANBP2, RAP1B, RAP1GDS1, RAPH1, RARB, RASA2, RASA3, RASGEF1C, RASSF8, RB1, RBFOX1, RBKS, RBM17, RBM19, RBM27, RBM34, RBM47, RBMS1, RBP4, RBPMS, RCAN1, RDH11, RDH5, REC114, RELA, RELL1, RELN, REPS2, RFWD3, RGL1, RGS21, RGS22, RGS3, RGS5, RGS7, RGS7BP, RGS9, RHBDL3, RIBC2, RIDA, RIMS1, RIMS4, RLF, RMDN2, RNF111, RNF169, RNF17, RNF180, RNF19A, RNF213, RNF216, RNLS, ROBO1, ROBO2, RORC, RPGR, RPGRIP1L, RPL4, RPS6, RPS6KC1, RRAGD, RSRC2, RSU1, RXFP2, RYBP, RYR2, SACK1B, SAMD12, SAXO6, SAYSD1, SBF2, SBNO1, SBNO2, SCAF4, SCAMP2, SCARB1, SCFD2, SCHIP1, SCYL3, SDC2, SDCCAG8, SDK1, SDSL, SEC16A, SECISBP2, SEL1L3, SEMA4D, SEMA6A, SENP6, SERINC2, SERPINA1, SERPINA3, SERPINB6, SETBP1, SETD4, SETD5, SF3A1, SFRP1, SFRP4, SGCD, SGCZ, SGIP1, SGMS1, SGSM2, SH2B2, SH3BGR, SH3BP2, SH3BP4, SH3BP5, SH3PXD2A, SHANK2, SHB, SHISA2, SHISA6, SHROOM3, SHTN1, SIN3A, SIPA1L3, SKAP1, SKI, SLA2, SLAMF1, SLC10A7, SLC12A1, SLC1A7, SLC20A2, SLC22A12, SLC22A25, SLC23A2, SLC24A2, SLC25A13, SLC30A10, SLC35E3, SLC35F4, SLC37A2, SLC38A11, SLC39A11, SLC39A6, SLC4A10, SLC5A11, SLC6A5, SLC7A11, SLC8A1, SLC9A8, SLC9B2, SLIT3, SLK, SLMAP, SLTM, SMC1B, SMCHD1, SMG1, SMPDL3B, SMYD3, SNAI1, SNAP29, SNTB1, SNTG1, SNX13, SNX31, SNX9, SON, SORBS2, SORBS3, SORCS2, SORD, SOX5, SP3, SPAG16, SPAG4, SPAG9, SPATA16, SPCS2, SPEF2, SPG7, SPICE1, SPIDR, SPINDOC, SPMAP2L, SPNS1, SPPL3, SPRED2, SPRY2, SPTAN1, SPTBN1, SRCIN1, SRGAP1, SRGAP3, SRP9, SRPX, SSBP3, ST13, STAB1, STAB2, STAG2, STARD13, STARD3, STAT3, STAU2, STIL, STK24, STK3, STK31, STK32B, STK39, STK4, STON2, STS, STXBP6, SULF1, SUN1, SUN2, SUPT3H, SUV39H2, SV2C, SVEP1, SVOP, SYN2, SYN3, SYNCRIP, SYNE3, SYT2, SYT7, SYTL2, TAB1, TAB3, TACC1, TAF13, TAF3, TAF4B, TAFA2, TAFA5, TANC2, TARBP1, TAX1BP1, TBC1D15, TBC1D22B, TBC1D23, TBC1D30, TBC1D32, TBC1D5, TBCD, TBX1, TBX22, TBXAS1, TCF7L2, TDRD9, TENM1, TENM2, TENM3, TENM4, TET3, TEX14, TFAP2B, TGFBR1, THADA, THAP9, THBS3, THSD7A, THSD7B, TIAM1, TIMM9, TIMMDC1, TJP2, TMBIM6, TMCC1, TMED2, TMED7-TICAM2, TMEM108, TMEM116, TMEM117, TMEM132D, TMEM135, TMEM143, TMEM164, TMEM178B, TMEM179, TMEM184B, TMEM192, TMEM196, TMEM50B, TMEM70, TMOD3, TMTC2, TNFRSF10A, TNFRSF1A, TNK2, TNNI3K, TNR, TNS3, TOB1, TOGARAM2, TOMM20, TOP1MT, TOP3B, TP73, TPCN1, TPGS2, TPST1, TRAM2, TRAPPC9, TRERF1, TRHDE, TRIM13, TRIO, TRIT1, TRMU, TRPC4AP, TRPM2, TRPM7, TRPM8, TSC1, TSC22D2, TSEN2, TSGA10, TSHR, TSPAN10, TSPEAR, TTC16, TTC28, TTC34, TTC7A, TTC7B, TTLL5, TULP4, TUT4, TXNDC11, TYW1, TYW1B, UBA2, UBE2L3, UBE2R2, UBE3C, UBTD1, UBXN2A, UCHL1, UCHL5, UCK2, UCKL1, UGT2A1, UNC13B, UNC13C, UNC5D, UQCRC2, URB1, USH2A, USP22, USP24, USP32, USP34, USP49, USP9X, VANGL2, VCL, VOPP1, VPS13A, VPS13B, VPS53, VPS54, VPS8, VRK2, VWA3B, VWA5B2, VWF, WASHC3, WDFY1, WDFY3, WDPCP, WDR35, WDR45B, WDR70, WLS, WNK2, WRAP53, WSCD2, WWC1, WWOX, XCL1, XKR4, XKR7, XPO6, XPR1, XRCC5, XRCC6, XRRA1, YEATS4, YPEL3, YWHAB, ZBTB20, ZC3H7A, ZC3H7B, ZC3H8, ZC4H2, ZCWPW2, ZDHHC11, ZDHHC15, ZEB1, ZFAND4, ZFAT, ZFC3H1, ZFHX2, ZFHX4, ZFP14, ZFP36L2, ZFP42, ZFP64, ZFPM2, ZFR2, ZFYVE9, ZHX2, ZHX3, ZIM2, ZMAT4, ZMYND11, ZNF132, ZNF136, ZNF250, ZNF254, ZNF317, ZNF384, ZNF385B, ZNF407, ZNF41, ZNF431, ZNF493, ZNF517, ZNF519, ZNF521, ZNF546, ZNF560, ZNF626, ZNF704, ZNF718, ZNF804B, ZNF813, ZNF839, ZNF85, ZNF91, ZNRF3, ZSCAN18
